Paper: PMC6075738 (part 13 of 18)
Gene lists read by software from the paper's tables and supplementary files (Rummagene). Names were converted to human gene symbols, whatever the organism studied; row order is not kept.

Column: NIHMS977848-supplement-6.xlsx-YolkSac_to_OtherNoMixed-Unnamed_57
Caption: we defined a ranked series of miRNAs that distinguish seminoma, EC, and other NSGCTs (**Table S5**)
Genes (1118): AADAT ABCC6 ABCG8 ABTB2 ACKR3 ACOX2 ACSS3 ACTA1 ACY1 ACY3 ADAMTS18 ADAMTS7 ADAMTS9 ADCY2 ADCY6 ADGRB2 ADGRF4 ADGRL2 ADH6 ADM ADRA2B AFMID AFP AGMAT AGPAT3 AGRN AGT AGXT AGXT2 AHSG AJAP1 AJUBA AKR1D1 ALAS2 ALB ALCAM ALPI ALPK2 ALPK3 AMBP AMER1 AMER3 AMHR2 AMN AMOT AMOTL1 AMT ANG ANGPT2 ANGPTL3 ANKFN1 ANKMY2 ANKRD1 ANKRD6 ANKS4B ANPEP ANXA9 AP1S2 APBB1 APCDD1L APLN APOA1 APOA2 APOA4 APOB APOC3 APOLD1 APOM AQP10 AQP7 ARHGAP24 ARHGAP26 ARHGEF17 ARHGEF40 ARID3A ARID3C ARL14 ARNT2 ARSL AS3MT ASGR1 ASGR2 ASL ASPG ATOH1 ATP10B ATP1A2 ATP9A B3GALNT1 B3GALT1 B4GALNT3 B4GALT4 BAHCC1 BARHL2 BCAM BCL7C BCL9L BCO1 BCORL1 BDH1 BDKRB2 BEST2 BEST4 BEX1 BEX3 BEX5 BMP2 BMP4 BMP5 BMP7 BMPER BRCC3 BTBD19 C11orf52 C11orf86 C1RL C1orf105 C1orf198 C1orf21 C1orf210 C2 C20orf96 C2orf15 C2orf72 C5 C8B CA14 CA4 CABLES2 CACHD1 CACNA2D4 CACNG4 CADM1 CADPS CALCR CAMK2N1 CAMKMT CAMSAP3 CAP2 CAPN1 CAPN9 CASK CASP6 CAVIN4 CBS CBX5 CCBE1 CCDC141 CCDC142 CCDC177 CCDC183 CCDC34 CCDC40 CCDC68 CCDC81 CCK CCKBR CCL15 CCND1 CCNG1 CCNJL CD177 CD24 CD99 CDC20B CDH13 CDH24 CDH6 CDHR2 CDX2 CELF4 CEP70 CER1 CFC1B CFTR CGN CHDH CHKA CHMP4C CHRD CHST13 CHST3 CHST9 CITED2 CKAP4 CKB CKM CLCF1 CLCN2 CLCNKB CLDN1 CLDN18 CLDN19 CLDN3 CLGN CLSTN3 CLVS2 CMTM8 CNGA4 CNN3 CNTNAP2 COCH COL18A1 COL21A1 COL26A1 COL27A1 COL28A1 COL2A1 COL4A5 COL4A6 COL9A2 COLEC10 COLEC12 CPB2 CPN1 CPN2 CPNE4 CPZ CRABP2 CRB2 CRB3 CREB3L3 CRIPTO3 CRX CRYBA1 CRYBG2 CRYGN CST1 CST2 CST4 CSTPP1 CTF1 CTNNB1 CTPS2 CTSE CTSV CTTNBP2 CUBN CX3CL1 CXXC4 CYP24A1 CYP26A1 CYP4F3 CYTL1 DAB1 DAG1 DBNDD1 DCDC2 DDAH2 DDC DENND11 DENND2A DGKB DGKK DHCR7 DIO1 DIO3 DKK1 DKK4 DLEC1 DLL4 DLX5 DMBX1 DMKN DMTN DNAAF19 DNAH2 DNALI1 DOK4 DPEP1 DPP4 DRC11 DRC8 DRD2 DSC2 DSCAM DSCAML1 DSEL DTNA DUSP15 DUSP4 DUSP6 DUSP9 DYNC1I1 DYNLT5 E2F8 EBF4 EDARADD EEPD1 EFEMP2 EFHD1 EFNA1 EFNA5 EFNB1 EFS EGFLAM EHHADH ELOVL2 EMID1 EMILIN3 ENPEP ENTPD3 EOMES EPHA2 EPHA3 EPHA4 EPHB2 EPHX2 EPOR EPS8L2 EPS8L3 ERBB4 ERLN ESM1 ETFA ETNPPL ETS2 EVX1 EXT1 EXT2 EYA2 F10 F2 F3 F7 FAAH2 FABP1 FADS1 FADS2 FADS6 FAM111B FAM131C FAM167A FAM174B FAM181B FAM184A FAM3B FAM89A FARP1 FAT3 FBLN2 FBLN7 FBN2 FBXO17 FERMT2 FGA FGB FGF17 FGF20 FGF3 FGF8 FGG FJX1 FKBP10 FLRT2 FLRT3 FLT1 FMO5 FMOD FN1 FOLH1 FOLR1 FOLR3 FOXA1 FOXA2 FOXA3 FOXC1 FOXC2 FOXF2 FOXI2 FOXJ1 FOXL1 FOXP4 FOXQ1 FRAS1 FREM1 FREM2 FRMD4A FRMPD2 FRZB FSCN1 FSHR FST FTCD FUT2 FYB2 FZD2 FZD4 FZD5 FZD7 GABRA4 GABRP GAD1 GADD45A GALE GAMT GAP43 GATA3 GATA6 GFI1B GHR GIPR GJA1 GJB1 GJB4 GJC3 GLT1D1 GLYATL1 GLYCTK GNAI1 GNB3 GNG2 GNPNAT1 GNRH2 GOLT1A GPC3 GPC4 GPC6 GPD1 GPR162 GPR35 GPR37 GPR78 GPRIN2 GPSM1 GPSM2 GPX8 GREB1 GREB1L GRHL2 GRHL3 GRIA3 GRIK3 GRIN2B GRIP1 GRK1 GRM3 GRP GRPR GSC GSTA2 GUCA2A GULP1 GYG2 H1-0 HABP2 HAPLN1 HAS2 HAVCR1 HBG1 HBG2 HCN3 HDGF HES1 HGD HGFAC HHIP HIP1 HIPK2 HMGA2 HMGCS2 HNF1A HNF1B HNF4A HOOK2 HOXA10 HOXA11 HOXB6 HOXC5 HOXD12 HP HPGD HPN HPR HPX HRC HS6ST1 HS6ST2 HSD11B2 HSD17B14 HSD17B2 HTR1E IBSP ID1 ID2 ID3 IFT70A IGDCC3 IGDCC4 IGF2BP3 IGFALS IGFBP3 IGSF11 IGSF9 IHH IL17RB INAVA INF2 INSRR IP6K3 IRX3 ISL1 ISM1 ISX ITGA3 ITGA5 ITGB6 ITGB8 ITIH1 ITIH2 ITIH4 ITLN2 ITPRID1 JADE3 JPH1 KALRN KAZALD1 KCNA5 KCNF1 KCNG1 KCNH8 KCNJ13 KCNJ16 KCNJ3 KCNK1 KCNK12 KCNK5 KCNV1 KCP KCTD14 KEL KIF12 KIF13B KIF26B KIF4A KITLG KLC4 KLF15 KLHDC7A KLHL14 KRT18 KRT19 KRT222 KRT8 KRTAP5-9 LAMB1 LBX2 LCN15 LCTL LEFTY1 LEFTY2 LGI1 LGR4 LGR5 LGSN LHFPL1 LHX1 LIPC LIPG LMNTD1 LMO3 LMO7 LMTK1 LMX1A LOX LOXL4 LPGAT1 LRIG3 LRP2 LRP5 LRRC1 LRRC2 LRRC24 LRRC3 LRRN1 LRRN4 LRRTM1 LRTM1 LSAMP LTBP1 LYNX1 LYPD6 LYPD6B LZTS2 MAB21L2 MAB21L4 MACROD1 MAGED1 MAGED2 MAGED4B MAGEH1 MAGI1 MAL2 MAML3 MAP2K6 MAPK10 MARCKS MARVELD3 MASP1 MATN3 MBNL3 MCC MCF2L MCF2L2 MCFD2 MDK MED12 MEGF10 MEIS2 MEIS3 MET MFAP2 MFSD6L MGST2 MINPP1 MLXIPL MMP10 MMP13 MOGAT3 MOK MRC2 MSI1 MST1 MSX1 MTARC1 MTTP MUC6 MUSTN1 MYEF2 MYL3 MYL4 MYL7 MYO3A MYO3B MYORG MYOZ3 MYRF NAT8 NAV2 NCAPD2 NDNF NECAB2 NECTIN1 NECTIN2 NECTIN3 NEDD4L NEK2 NGF NHERF1 NHERF4 NHSL3 NKX2-5 NKX2-8 NKX3-2 NOG NOL4L NOTCH3 NOTUM NPC1L1 NPNT NPPB NPR2 NPY NQO1 NQO2 NR0B2 NREP NRG1 NRIP2 NRP2 NRXN3 NT5DC2 NTF3 NTM NTN1 NTN4 NTRK1 NTS NTSR1 NUCKS1 NUP210 NUP62CL NXN NYNRIN OBI1 OBSL1 ODAD2 ODC1 OIT3 ONECUT2 OR10A3 OR51E1 OSBP2 OSBPL10 OSR1 OTX1 OTX2 OVOL1 OXER1 P2RY1 P3H2 P3H3 P3H4 PAEP PAH PAM PAMR1 PANK1 PAQR5 PAQR6 PAQR9 PARVA PAX1 PAX3 PAX6 PAX7 PAX9 PC PCBD1 PCBP4 PCDH10 PCDH12 PCDH7 PCDH8 PCDHA5 PCDHA8 PCDHA9 PCDHB10 PCDHB5 PCDHB6 PCDHB8 PCSK2 PCYT2 PDE11A PDE6A PDE6B PDE9A PDGFD PDX1 PDZK1 PDZRN3 PFN2 PGA3 PGAP1 PGCKA1 PGF PGRMC1 PHF21B PHLDA1 PHLDB2 PHYHD1 PIERCE1 PIK3C2G PIMREG PITX1 PITX2 PJA1 PKDCC PKHD1 PKIB PKN3 PKP2 PKP4 PLA2G12B PLCD1 PLCH1 PLCXD3 PLEKHA6 PLEKHB1 PLEKHG2 PLEKHG6 PLK2 PLPPR1 PLPPR5 PLXNA3 PLXNB1 PMEL PODXL POFUT2 POU4F3 PPARGC1A PPFIBP2 PPP1R3F PRAG1 PRAP1 PRDM16 PRDM5 PRDX6 PRELID2 PRH1 PRKAR1B PRKD1 PROC PRODH2 PROKR1 PROX1 PROZ PRRG2 PRSS1 PRSS22 PRSS33 PRSS8 PRTFDC1 PRTG PTCHD4 PTGR1 PTK6 PTMS PTPN13 PXYLP1 RAB17 RAB25 RAB38 RAD51AP1 RADIL RAP2C RASSF10 RASSF6 RASSF7 RBBP7 RBBP8NL RBP4 RGL3 RGN RHBG RHO RHOD RHOU RIPPLY3 RIT2 RND1 RNF128 RNF152 RNF208 ROR1 ROR2 RPH3AL RS1 RSPO2 RTKN RTL8A RTL8B RTL8C RXRA S100A14 S100A16 S1PR3 SACK1E SALL1 SAMD14 SATB2 SBK2 SCARF2 SCCPDH SCGN SCTR SDC4 SDK1 SEC14L2 SELENBP1 SEMA3B SEMA3D SEMA3E SEMA3F SEMA5B SEMA6D SERHL2 SERPINA1 SERPINA10 SERPINA6 SERPINC1 SERPIND1 SERPINE2 SERPINF2 SEZ6L SFRP1 SFRP5 SGIP1 SH3RF1 SH3RF2 SHANK2 SHBG SHISA2 SHISA6 SIMC1 SIX3 SKIDA1 SLC10A1 SLC12A8 SLC13A2 SLC13A3 SLC13A4 SLC13A5 SLC16A13 SLC17A2 SLC1A1 SLC1A7 SLC22A2 SLC22A3 SLC22A7 SLC22A8 SLC23A1 SLC25A18 SLC26A1 SLC27A2 SLC27A6 SLC28A2 SLC29A4 SLC2A3 SLC2A4RG SLC33A2 SLC34A3 SLC35F3 SLC35F4 SLC38A3 SLC39A14 SLC39A2 SLC39A5 SLC3A1 SLC44A3 SLC44A5 SLC46A1 SLC5A12 SLC5A2 SLC5A8 SLC5A9 SLC6A19 SLC6A4 SLC7A14 SLC7A5 SLC7A9 SLCO1C1 SLCO2A1 SLIT3 SLN SMAD6 SMARCA1 SMIM24 SMPD1 SMPX SMTNL2 SNCAIP SNX7 SOCS3 SORCS1 SORCS3 SOWAHA SOWAHB SOX10 SOX11 SOX21 SP5 SP6 SPATS2L SPHK2 SPIN2A SPIN4 SPINK1 SPMIP5 SPOCK1 SPOCK3 SPRY2 SPTBN5 SPTLC3 SPTSSB SSBP3 SSC4D SSH3 SSTR2 ST14 ST3GAL6 ST6GAL2 ST8SIA2 ST8SIA3 STARD10 STC1 STK26 SV2A SYNDIG1 SYNDIG1L SYNE4 SYT17 SYT4 SYT6 TAC4 TAFA2 TAFA4 TAL2 TAS2R14 TBC1D16 TBL1Y TBX2 TBX20 TBX3 TCEA2 TCEA3 TCEAL9 TCF7L1 TCF7L2 TEAD3 TEKT2 TENM4 TESC TF TFPI THPO THSD7B TIGD3 TLCD3A TLCD4 TLE2 TLX1 TM4SF18 TM4SF4 TM6SF2 TM7SF2 TMC4 TMEFF1 TMEM107 TMEM125 TMEM135 TMEM141 TMEM184A TMEM216 TMEM229A TMEM256 TMEM35A TMEM37 TMEM59L TMEM82 TMEM88 TMEM92 TMEM98 TMLHE TMPRSS2 TMPRSS6 TMT1B TMTC1 TNFRSF10B TNFRSF11A TNFSF11 TNFSF4 TNIK TNK1 TNNC1 TNNI1 TOX3 TP53I3 TPBG TRDN TRIM10 TRIM15 TRPA1 TRPC4 TRPM5 TRPV6 TSKU TSPAN11 TSPAN12 TTN TUBB2A TYMS UCP1 UGDH UGT3A1 UHRF1 UNC13C UNC5B UNC93A UPB1 UPK2 UPK3A USB1 USH2A USP2 USP27X VANGL1 VAT1L VCAN VEGFA VEPH1 VEZT VIL1 VIPR1 VLDLR VSTM2L VTCN1 VTN VWCE WDR86 WEE2 WFDC2 WFIKKN1 WLS WNT11 WNT16 WNT5A XPNPEP1 XPNPEP2 YAP1 ZBTB12 ZC3H12B ZC4H2 ZCCHC12 ZCCHC3 ZDHHC2 ZFPM1 ZIC2 ZIC3 ZIC5 ZKSCAN7 ZNF219 ZNF445 ZNF620 ZNF629 ZNF740 ZNF768 ZNF792

Column: NIHMS977848-supplement-6.xlsx-YolkSac_to_OtherNoMixed-Unnamed_161
Caption: we defined a ranked series of miRNAs that distinguish seminoma, EC, and other NSGCTs (**Table S5**)
Genes (1118): AADAT ABCC6 ABCG8 ABTB2 ACKR3 ACOX2 ACSS3 ACTA1 ACY1 ACY3 ADAMTS18 ADAMTS7 ADAMTS9 ADCY2 ADCY6 ADGRB2 ADGRF4 ADGRL2 ADH6 ADM ADRA2B AFMID AFP AGMAT AGPAT3 AGRN AGT AGXT AGXT2 AHSG AJAP1 AJUBA AKR1D1 ALAS2 ALB ALCAM ALPI ALPK2 ALPK3 AMBP AMER1 AMER3 AMHR2 AMN AMOT AMOTL1 AMT ANG ANGPT2 ANGPTL3 ANKFN1 ANKMY2 ANKRD1 ANKRD6 ANKS4B ANPEP ANXA9 AP1S2 APBB1 APCDD1L APLN APOA1 APOA2 APOA4 APOB APOC3 APOLD1 APOM AQP10 AQP7 ARHGAP24 ARHGAP26 ARHGEF17 ARHGEF40 ARID3A ARID3C ARL14 ARNT2 ARSL AS3MT ASGR1 ASGR2 ASL ASPG ATOH1 ATP10B ATP1A2 ATP9A B3GALNT1 B3GALT1 B4GALNT3 B4GALT4 BAHCC1 BARHL2 BCAM BCL7C BCL9L BCO1 BCORL1 BDH1 BDKRB2 BEST2 BEST4 BEX1 BEX3 BEX5 BMP2 BMP4 BMP5 BMP7 BMPER BRCC3 BTBD19 C11orf52 C11orf86 C1RL C1orf105 C1orf198 C1orf21 C1orf210 C20orf96 C2orf15 C2orf72 C5 C6 C8B CA14 CA4 CABLES2 CACHD1 CACNA2D4 CACNG4 CADM1 CADPS CALCR CAMK2N1 CAMKMT CAMSAP3 CAP2 CAPN1 CAPN9 CASK CASP6 CAVIN4 CBS CBX5 CCBE1 CCDC141 CCDC142 CCDC177 CCDC183 CCDC34 CCDC40 CCDC68 CCDC81 CCK CCKBR CCL15 CCND1 CCNG1 CCNJL CD177 CD24 CD99 CDC20B CDH13 CDH24 CDH6 CDHR2 CDX2 CELF4 CEP70 CER1 CFC1B CFTR CGN CHDH CHKA CHMP4C CHRD CHST13 CHST3 CHST9 CITED2 CKAP4 CKB CKM CLCF1 CLCN2 CLCNKB CLDN1 CLDN18 CLDN19 CLDN3 CLGN CLSTN3 CLVS2 CMTM8 CNGA4 CNN3 CNTNAP2 COCH COL18A1 COL21A1 COL26A1 COL27A1 COL28A1 COL2A1 COL4A5 COL4A6 COL9A2 COLEC10 COLEC12 CPB2 CPN1 CPN2 CPNE4 CPZ CRABP2 CRB2 CRB3 CREB3L3 CRIPTO3 CRX CRYBA1 CRYBG2 CRYGN CST1 CST2 CST4 CSTPP1 CTF1 CTNNB1 CTPS2 CTSE CTSV CTTNBP2 CUBN CX3CL1 CXXC4 CYP24A1 CYP26A1 CYP4F3 CYTL1 DAB1 DAG1 DBNDD1 DCDC2 DDAH2 DDC DENND11 DENND2A DGKB DGKK DHCR7 DIO1 DIO3 DKK1 DKK4 DLEC1 DLL4 DLX5 DMBX1 DMKN DMTN DNAAF19 DNAH2 DNALI1 DOK4 DPEP1 DPP4 DRC11 DRC8 DRD2 DSC2 DSCAM DSCAML1 DSEL DTNA DUSP15 DUSP4 DUSP6 DUSP9 DYNC1I1 DYNLT5 E2F8 EBF4 EDARADD EEPD1 EFEMP2 EFHD1 EFNA1 EFNA5 EFNB1 EFS EGFLAM EHHADH ELOVL2 EMID1 EMILIN3 ENPEP ENTPD3 EOMES EPHA2 EPHA3 EPHA4 EPHB2 EPHX2 EPOR EPS8L2 EPS8L3 ERBB4 ERLN ESM1 ETFA ETNPPL ETS2 EVX1 EXT1 EXT2 EYA2 F10 F2 F3 F7 FAAH2 FABP1 FADS1 FADS2 FADS6 FAM111B FAM131C FAM167A FAM174B FAM181B FAM184A FAM3B FAM89A FARP1 FAT3 FBLN2 FBLN7 FBN2 FBXO17 FERMT2 FGA FGB FGF17 FGF20 FGF3 FGF8 FGG FJX1 FKBP10 FLRT2 FLRT3 FLT1 FMO5 FMOD FN1 FOLH1 FOLR1 FOLR3 FOXA1 FOXA2 FOXA3 FOXC1 FOXC2 FOXF2 FOXI2 FOXJ1 FOXL1 FOXP4 FOXQ1 FRAS1 FREM1 FREM2 FRMD4A FRMPD2 FRZB FSCN1 FSHR FST FTCD FUT2 FYB2 FZD2 FZD4 FZD5 FZD7 GABRA4 GABRP GAD1 GADD45A GALE GAMT GAP43 GATA3 GATA6 GFI1B GHR GIPR GJA1 GJB1 GJB4 GJC3 GLT1D1 GLYATL1 GLYCTK GNAI1 GNB3 GNG2 GNPNAT1 GNRH2 GOLT1A GPC3 GPC4 GPC6 GPD1 GPR162 GPR35 GPR37 GPR78 GPRIN2 GPSM1 GPSM2 GPX8 GREB1 GREB1L GRHL2 GRHL3 GRIA3 GRIK3 GRIN2B GRIP1 GRK1 GRM3 GRP GRPR GSC GSTA2 GUCA2A GULP1 GYG2 H1-0 HABP2 HAPLN1 HAS2 HAVCR1 HBG1 HBG2 HCN3 HDGF HES1 HGD HGFAC HHIP HIP1 HIPK2 HMGA2 HMGCS2 HNF1A HNF1B HNF4A HOOK2 HOXA10 HOXA11 HOXB6 HOXC5 HOXD12 HP HPGD HPN HPR HPX HRC HS6ST1 HS6ST2 HSD11B2 HSD17B14 HSD17B2 HTR1E IBSP ID1 ID2 ID3 IFT70A IGDCC3 IGDCC4 IGF2BP3 IGFALS IGFBP3 IGSF11 IGSF9 IHH IL17RB INAVA INF2 INSRR IP6K3 IRX3 ISL1 ISM1 ISX ITGA3 ITGA5 ITGB6 ITGB8 ITIH1 ITIH2 ITIH4 ITLN2 ITPRID1 JADE3 JPH1 KALRN KAZALD1 KCNA5 KCNF1 KCNG1 KCNH8 KCNJ13 KCNJ16 KCNJ3 KCNK1 KCNK12 KCNK5 KCNV1 KCP KCTD14 KEL KIF12 KIF13B KIF26B KIF4A KITLG KLC4 KLF15 KLHDC7A KLHL14 KRT18 KRT19 KRT222 KRT8 KRTAP5-9 LAMB1 LBX2 LCN15 LCTL LEFTY1 LEFTY2 LGI1 LGR4 LGR5 LGSN LHFPL1 LHX1 LIPC LIPG LMNTD1 LMO3 LMO7 LMTK1 LMX1A LOX LOXL4 LPGAT1 LRIG3 LRP2 LRP5 LRRC1 LRRC2 LRRC24 LRRC3 LRRN1 LRRN4 LRRTM1 LRTM1 LSAMP LTBP1 LYNX1 LYPD6 LYPD6B LZTS2 MAB21L2 MAB21L4 MACROD1 MAGED1 MAGED2 MAGED4B MAGEH1 MAGI1 MAL2 MAML3 MAP2K6 MAPK10 MARCKS MARVELD3 MASP1 MATN3 MBNL3 MCC MCF2L MCF2L2 MCFD2 MDK MED12 MEGF10 MEIS2 MEIS3 MET MFAP2 MFSD6L MGST2 MINPP1 MLXIPL MMP10 MMP13 MOGAT3 MOK MRC2 MSI1 MST1 MSX1 MTARC1 MTTP MUC6 MUSTN1 MYEF2 MYL3 MYL4 MYL7 MYO3A MYO3B MYORG MYOZ3 MYRF NAT8 NAV2 NCAPD2 NDNF NECAB2 NECTIN1 NECTIN2 NECTIN3 NEDD4L NEK2 NGF NHERF1 NHERF4 NHSL3 NKX2-5 NKX2-8 NKX3-2 NOG NOL4L NOTCH3 NOTUM NPC1L1 NPNT NPPB NPR2 NPY NQO1 NQO2 NR0B2 NREP NRG1 NRIP2 NRP2 NRXN3 NT5DC2 NTF3 NTM NTN1 NTN4 NTRK1 NTS NTSR1 NUCKS1 NUP210 NUP62CL NXN NYNRIN OBI1 OBSL1 ODAD2 ODC1 OIT3 ONECUT2 OR10A3 OR51E1 OSBP2 OSBPL10 OSR1 OTX1 OTX2 OVOL1 OXER1 P2RY1 P3H2 P3H3 P3H4 PAEP PAH PAM PAMR1 PANK1 PAQR5 PAQR6 PAQR9 PARVA PAX1 PAX3 PAX6 PAX7 PAX9 PC PCBD1 PCBP4 PCDH10 PCDH12 PCDH7 PCDH8 PCDHA5 PCDHA8 PCDHA9 PCDHB10 PCDHB5 PCDHB6 PCDHB8 PCSK2 PCYT2 PDE11A PDE6A PDE6B PDE9A PDGFD PDX1 PDZK1 PDZRN3 PFN2 PGA3 PGAP1 PGCKA1 PGF PGRMC1 PHF21B PHLDA1 PHLDB2 PHYHD1 PIERCE1 PIK3C2G PIMREG PITX1 PITX2 PJA1 PKDCC PKHD1 PKIB PKN3 PKP2 PKP4 PLA2G12B PLCD1 PLCH1 PLCXD3 PLEKHA6 PLEKHB1 PLEKHG2 PLEKHG6 PLK2 PLPPR1 PLPPR5 PLXNA3 PLXNB1 PMEL PODXL POFUT2 POU4F3 PPARGC1A PPFIBP2 PPP1R3F PRAG1 PRAP1 PRDM16 PRDM5 PRDX6 PRELID2 PRH1 PRKAR1B PRKD1 PROC PRODH2 PROKR1 PROX1 PROZ PRRG2 PRSS1 PRSS22 PRSS33 PRSS8 PRTFDC1 PRTG PTCHD4 PTGR1 PTK6 PTMS PTPN13 PXYLP1 RAB17 RAB25 RAB38 RAD51AP1 RADIL RAP2C RASSF10 RASSF6 RASSF7 RBBP7 RBBP8NL RBP4 RGL3 RGN RHBG RHO RHOD RHOU RIPPLY3 RIT2 RND1 RNF128 RNF152 RNF208 ROR1 ROR2 RPH3AL RS1 RSPO2 RTKN RTL8A RTL8B RTL8C RXRA S100A14 S100A16 S1PR3 SACK1E SALL1 SAMD14 SATB2 SBK2 SCARF2 SCCPDH SCGN SCTR SDC4 SDK1 SEC14L2 SELENBP1 SEMA3B SEMA3D SEMA3E SEMA3F SEMA5B SEMA6D SERHL2 SERPINA1 SERPINA10 SERPINA6 SERPINC1 SERPIND1 SERPINE2 SERPINF2 SEZ6L SFRP1 SFRP5 SGIP1 SH3RF1 SH3RF2 SHANK2 SHBG SHISA2 SHISA6 SIMC1 SIX3 SKIDA1 SLC10A1 SLC12A8 SLC13A2 SLC13A3 SLC13A4 SLC13A5 SLC16A13 SLC17A2 SLC1A1 SLC1A7 SLC22A2 SLC22A3 SLC22A7 SLC22A8 SLC23A1 SLC25A18 SLC26A1 SLC27A2 SLC27A6 SLC28A2 SLC29A4 SLC2A3 SLC2A4RG SLC33A2 SLC34A3 SLC35F3 SLC35F4 SLC38A3 SLC39A14 SLC39A2 SLC39A5 SLC3A1 SLC44A3 SLC44A5 SLC46A1 SLC5A12 SLC5A2 SLC5A8 SLC5A9 SLC6A19 SLC6A4 SLC7A14 SLC7A5 SLC7A9 SLCO1C1 SLCO2A1 SLIT3 SLN SMAD6 SMARCA1 SMIM24 SMPD1 SMPX SMTNL2 SNCAIP SNX7 SOCS3 SORCS1 SORCS3 SOWAHA SOWAHB SOX10 SOX11 SOX21 SP5 SP6 SPATS2L SPHK2 SPIN2A SPIN4 SPINK1 SPMIP5 SPOCK1 SPOCK3 SPRY2 SPTBN5 SPTLC3 SPTSSB SSBP3 SSC4D SSH3 SSTR2 ST14 ST3GAL6 ST6GAL2 ST8SIA2 ST8SIA3 STARD10 STC1 STK26 SV2A SYNDIG1 SYNDIG1L SYNE4 SYT17 SYT4 SYT6 TAC4 TAFA2 TAFA4 TAL2 TAS2R14 TBC1D16 TBL1Y TBX2 TBX20 TBX3 TCEA2 TCEA3 TCEAL9 TCF7L1 TCF7L2 TEAD3 TEKT2 TENM4 TESC TF TFPI THPO THSD7B TIGD3 TLCD3A TLCD4 TLE2 TLX1 TM4SF18 TM4SF4 TM6SF2 TM7SF2 TMC4 TMEFF1 TMEM107 TMEM125 TMEM135 TMEM141 TMEM184A TMEM216 TMEM229A TMEM256 TMEM35A TMEM37 TMEM59L TMEM82 TMEM88 TMEM92 TMEM98 TMLHE TMPRSS2 TMPRSS6 TMT1B TMTC1 TNFRSF10B TNFRSF11A TNFSF11 TNFSF4 TNIK TNK1 TNNC1 TNNI1 TOX3 TP53I3 TPBG TRDN TRIM10 TRIM15 TRPA1 TRPC4 TRPM5 TRPV6 TSKU TSPAN11 TSPAN12 TTN TUBB2A TYMS UCP1 UGDH UGT3A1 UHRF1 UNC13C UNC5B UNC93A UPB1 UPK2 UPK3A USB1 USH2A USP2 USP27X VANGL1 VAT1L VCAN VEGFA VEPH1 VEZT VIL1 VIPR1 VLDLR VSTM2L VTCN1 VTN VWCE WDR86 WEE2 WFDC2 WFIKKN1 WLS WNT11 WNT16 WNT5A XPNPEP1 XPNPEP2 YAP1 ZBTB12 ZC3H12B ZC4H2 ZCCHC12 ZCCHC3 ZDHHC2 ZFPM1 ZIC2 ZIC3 ZIC5 ZKSCAN7 ZNF219 ZNF445 ZNF620 ZNF629 ZNF740 ZNF768 ZNF792

Column: NIHMS977848-supplement-6.xlsx-YolkSac_to_OtherNoMixed-Unnamed_265
Caption: we defined a ranked series of miRNAs that distinguish seminoma, EC, and other NSGCTs (**Table S5**)
Genes (1118): AADAT ABCC6 ABCG8 ABTB2 ACKR3 ACOX2 ACSS3 ACTA1 ACY1 ACY3 ADAMTS18 ADAMTS7 ADAMTS9 ADCY2 ADCY6 ADGRB2 ADGRF4 ADGRL2 ADH6 ADM ADRA2B AFMID AFP AGMAT AGPAT3 AGRN AGT AGXT AGXT2 AHSG AJAP1 AJUBA AKR1D1 ALAS2 ALB ALCAM ALPI ALPK2 ALPK3 AMBP AMER1 AMER3 AMHR2 AMN AMOT AMOTL1 AMT ANG ANGPT2 ANGPTL3 ANKFN1 ANKMY2 ANKRD1 ANKRD6 ANKS4B ANPEP ANXA9 AP1S2 APBB1 APCDD1L APLN APOA1 APOA2 APOA4 APOB APOC3 APOLD1 APOM AQP10 AQP7 ARHGAP24 ARHGAP26 ARHGEF17 ARHGEF40 ARID3A ARID3C ARL14 ARNT2 ARSL AS3MT ASGR1 ASGR2 ASL ASPG ATOH1 ATP10B ATP1A2 ATP9A B3GALNT1 B3GALT1 B4GALNT3 B4GALT4 BAHCC1 BARHL2 BCAM BCL7C BCL9L BCO1 BCORL1 BDH1 BDKRB2 BEST2 BEST4 BEX1 BEX3 BEX5 BMP2 BMP4 BMP5 BMP7 BMPER BRCC3 BTBD19 C11orf52 C11orf86 C1RL C1orf105 C1orf198 C1orf21 C1orf210 C20orf96 C2orf15 C2orf72 C5 C8B CA14 CA4 CABLES2 CACHD1 CACNA2D4 CACNG4 CADM1 CADPS CALCR CAMK2N1 CAMKMT CAMSAP3 CAP2 CAPN1 CAPN9 CASK CASP6 CAVIN4 CBS CBX5 CCBE1 CCDC141 CCDC142 CCDC177 CCDC183 CCDC34 CCDC40 CCDC68 CCDC81 CCK CCKBR CCL15 CCND1 CCNG1 CCNJL CD177 CD24 CD99 CDC20B CDH13 CDH24 CDH6 CDHR2 CDX2 CELF4 CEP70 CER1 CFC1B CFTR CGN CHDH CHKA CHMP4C CHRD CHST13 CHST3 CHST9 CITED2 CKAP4 CKB CKM CLCF1 CLCN2 CLCNKB CLDN1 CLDN18 CLDN19 CLDN3 CLGN CLSTN3 CLVS2 CMTM8 CNGA4 CNN3 CNTNAP2 COCH COL18A1 COL21A1 COL26A1 COL27A1 COL28A1 COL2A1 COL4A5 COL4A6 COL9A2 COLEC10 COLEC12 CPB2 CPN1 CPN2 CPNE4 CPZ CRABP2 CRB2 CRB3 CREB3L3 CRIPTO3 CRX CRYBA1 CRYBG2 CRYGN CST1 CST2 CST4 CSTPP1 CTF1 CTNNB1 CTPS2 CTSE CTSV CTTNBP2 CUBN CX3CL1 CXXC4 CYP24A1 CYP26A1 CYP4F3 CYTL1 DAB1 DAG1 DBNDD1 DCDC2 DDAH2 DDC DENND11 DENND2A DGKB DGKK DHCR7 DIO1 DIO3 DKK1 DKK4 DLEC1 DLL4 DLX5 DMBX1 DMKN DMTN DNAAF19 DNAH2 DNALI1 DOK4 DPEP1 DPP4 DRC11 DRC8 DRD2 DSC2 DSCAM DSCAML1 DSEL DTNA DUSP15 DUSP4 DUSP6 DUSP9 DYNC1I1 DYNLT5 E2F8 EBF4 EDARADD EEPD1 EFEMP2 EFHD1 EFNA1 EFNA5 EFNB1 EFS EGFLAM EHHADH ELOVL2 EMID1 EMILIN3 ENPEP ENTPD3 EOMES EPHA2 EPHA3 EPHA4 EPHB2 EPHX2 EPOR EPS8L2 EPS8L3 ERBB4 ERLN ESM1 ETFA ETNPPL ETS2 EVX1 EXT1 EXT2 EYA2 F10 F2 F3 F7 FAAH2 FABP1 FADS1 FADS2 FADS6 FAM111B FAM131C FAM167A FAM174B FAM181B FAM184A FAM3B FAM89A FARP1 FAT3 FBLN2 FBLN7 FBN2 FBXO17 FERMT2 FGA FGB FGF17 FGF20 FGF3 FGF8 FGG FJX1 FKBP10 FLRT2 FLRT3 FLT1 FMO5 FMOD FN1 FOLH1 FOLR1 FOLR3 FOXA1 FOXA2 FOXA3 FOXC1 FOXC2 FOXF2 FOXI2 FOXJ1 FOXL1 FOXP4 FOXQ1 FRAS1 FREM1 FREM2 FRMD4A FRMPD2 FRZB FSCN1 FSHR FST FTCD FUT2 FYB2 FZD2 FZD4 FZD5 FZD7 GABRA4 GABRP GAD1 GADD45A GALE GAMT GAP43 GATA3 GATA6 GFI1B GHR GIPR GJA1 GJB1 GJB4 GJC3 GLT1D1 GLYATL1 GLYCTK GNAI1 GNB3 GNG2 GNPNAT1 GNRH2 GOLT1A GPC3 GPC4 GPC6 GPD1 GPR162 GPR35 GPR37 GPR78 GPRIN2 GPSM1 GPSM2 GPX8 GREB1 GREB1L GRHL2 GRHL3 GRIA3 GRIK3 GRIN2B GRIP1 GRK1 GRM3 GRP GRPR GSC GSTA2 GUCA2A GULP1 GYG2 H1-0 HABP2 HAPLN1 HAS2 HAVCR1 HBG1 HBG2 HCN3 HDGF HES1 HGD HGFAC HHIP HIP1 HIPK2 HMGA2 HMGCS2 HNF1A HNF1B HNF4A HOOK2 HOXA10 HOXA11 HOXB6 HOXC5 HOXD12 HP HPGD HPN HPR HPX HRC HS6ST1 HS6ST2 HSD11B2 HSD17B14 HSD17B2 HTR1E IBSP ID1 ID2 ID3 IFT70A IGDCC3 IGDCC4 IGF2BP3 IGFALS IGFBP3 IGSF11 IGSF9 IHH IL17RB INAVA INF2 INSRR IP6K3 IRX3 ISL1 ISM1 ISX ITGA3 ITGA5 ITGB6 ITGB8 ITIH1 ITIH2 ITIH4 ITLN2 ITPRID1 JADE3 JPH1 KALRN KAZALD1 KCNA5 KCNF1 KCNG1 KCNH8 KCNJ13 KCNJ16 KCNJ3 KCNK1 KCNK12 KCNK5 KCNV1 KCP KCTD14 KEL KIF12 KIF13B KIF26B KIF4A KITLG KLC4 KLF15 KLHDC7A KLHL14 KRT18 KRT19 KRT222 KRT8 KRTAP5-9 LAMB1 LBX2 LCN15 LCTL LEFTY1 LEFTY2 LGI1 LGR4 LGR5 LGSN LHFPL1 LHX1 LIPC LIPG LMNTD1 LMO3 LMO7 LMTK1 LMX1A LOX LOXL4 LPGAT1 LRIG3 LRP2 LRP5 LRRC1 LRRC2 LRRC24 LRRC3 LRRN1 LRRN4 LRRTM1 LRTM1 LSAMP LTBP1 LYNX1 LYPD6 LYPD6B LZTS2 MAB21L2 MAB21L4 MACROD1 MAGED1 MAGED2 MAGED4B MAGEH1 MAGI1 MAL2 MAML3 MAP2K6 MAPK10 MARCKS MARVELD3 MASP1 MATN3 MBNL3 MCC MCF2L MCF2L2 MCFD2 MDK MED12 MEGF10 MEIS2 MEIS3 MET MFAP2 MFSD6L MGST2 MINPP1 MLXIPL MMP10 MMP13 MOGAT3 MOK MRC2 MSI1 MST1 MSX1 MTARC1 MTTP MUC6 MUSTN1 MYEF2 MYL3 MYL4 MYL7 MYO3A MYO3B MYORG MYOZ3 MYRF NAT8 NAV2 NCAPD2 NDNF NECAB2 NECTIN1 NECTIN2 NECTIN3 NEDD4L NEK2 NGF NHERF1 NHERF4 NHSL3 NKX2-5 NKX2-8 NKX3-2 NOG NOL4L NOTCH3 NOTUM NPC1L1 NPNT NPPB NPR2 NPY NQO1 NQO2 NR0B2 NREP NRG1 NRIP2 NRP2 NRXN3 NT5DC2 NTF3 NTM NTN1 NTN4 NTRK1 NTS NTSR1 NUCKS1 NUP210 NUP62CL NXN NYNRIN OBI1 OBSL1 ODAD2 ODC1 OIT3 ONECUT2 OR10A3 OR51E1 OSBP2 OSBPL10 OSR1 OTX1 OTX2 OVOL1 OXER1 P2RY1 P3H2 P3H3 P3H4 PAEP PAH PAM PAMR1 PANK1 PAQR5 PAQR6 PAQR9 PARVA PAX1 PAX3 PAX6 PAX7 PAX9 PC PCBD1 PCBP4 PCDH10 PCDH12 PCDH7 PCDH8 PCDHA5 PCDHA8 PCDHA9 PCDHB10 PCDHB5 PCDHB6 PCDHB8 PCSK2 PCYT2 PDE11A PDE6A PDE6B PDE9A PDGFD PDX1 PDZK1 PDZRN3 PFN2 PGA3 PGAP1 PGCKA1 PGF PGRMC1 PHF21B PHLDA1 PHLDB2 PHYHD1 PIERCE1 PIK3C2G PIMREG PITX1 PITX2 PJA1 PKDCC PKHD1 PKIB PKN3 PKP2 PKP4 PLA2G12B PLCD1 PLCH1 PLCXD3 PLEKHA6 PLEKHB1 PLEKHG2 PLEKHG6 PLK2 PLPPR1 PLPPR5 PLXNA3 PLXNB1 PMEL PODXL POFUT2 POU4F3 PPARGC1A PPFIBP2 PPP1R3F PRAG1 PRAP1 PRDM16 PRDM5 PRDX6 PRELID2 PRH1 PRKAR1B PRKD1 PROC PRODH2 PROKR1 PROX1 PROZ PRRG2 PRSS1 PRSS22 PRSS33 PRSS8 PRTFDC1 PRTG PTCHD4 PTGR1 PTK6 PTMS PTPN13 PXYLP1 RAB17 RAB25 RAB38 RAD51AP1 RADIL RAP2C RASSF10 RASSF6 RASSF7 RBBP7 RBBP8NL RBP4 RGL3 RGN RHBG RHO RHOD RHOU RIPPLY3 RIT2 RND1 RNF128 RNF152 RNF208 ROR1 ROR2 RPH3AL RS1 RSPO2 RTKN RTL8A RTL8B RTL8C RXRA S100A14 S100A16 S1PR3 SACK1E SALL1 SAMD14 SATB2 SBK2 SCARF2 SCCPDH SCGN SCTR SDC4 SDK1 SEC14L2 SELENBP1 SEMA3B SEMA3D SEMA3E SEMA3F SEMA5B SEMA6D SERHL2 SERPINA1 SERPINA10 SERPINA6 SERPINC1 SERPIND1 SERPINE2 SERPINF2 SEZ6L SFRP1 SFRP5 SGIP1 SH3RF1 SH3RF2 SHANK2 SHBG SHISA2 SHISA6 SIMC1 SIX3 SKIDA1 SLC10A1 SLC12A8 SLC13A2 SLC13A3 SLC13A4 SLC13A5 SLC16A13 SLC17A2 SLC1A1 SLC1A7 SLC22A2 SLC22A3 SLC22A7 SLC22A8 SLC23A1 SLC25A18 SLC26A1 SLC27A2 SLC27A6 SLC28A2 SLC29A4 SLC2A3 SLC2A4RG SLC33A2 SLC34A3 SLC35F3 SLC35F4 SLC38A3 SLC39A14 SLC39A2 SLC39A5 SLC3A1 SLC44A3 SLC44A5 SLC46A1 SLC5A12 SLC5A2 SLC5A8 SLC5A9 SLC6A19 SLC6A4 SLC7A14 SLC7A5 SLC7A9 SLCO1C1 SLCO2A1 SLIT3 SLN SMAD6 SMARCA1 SMIM24 SMPD1 SMPX SMTNL2 SNCAIP SNX7 SOCS3 SORCS1 SORCS3 SOWAHA SOWAHB SOX10 SOX11 SOX21 SP5 SP6 SPATS2L SPHK2 SPIN2A SPIN4 SPINK1 SPMIP5 SPOCK1 SPOCK3 SPRY2 SPTBN5 SPTLC3 SPTSSB SSBP3 SSC4D SSH3 SSTR2 ST14 ST3GAL6 ST6GAL2 ST8SIA2 ST8SIA3 STARD10 STC1 STK26 SV2A SYNDIG1 SYNDIG1L SYNE4 SYT17 SYT4 SYT6 TAC4 TAFA2 TAFA4 TAL2 TAS2R14 TBC1D16 TBL1Y TBX2 TBX20 TBX3 TBXT TCEA2 TCEA3 TCEAL9 TCF7L1 TCF7L2 TEAD3 TEKT2 TENM4 TESC TF TFPI THPO THSD7B TIGD3 TLCD3A TLCD4 TLE2 TLX1 TM4SF18 TM4SF4 TM6SF2 TM7SF2 TMC4 TMEFF1 TMEM107 TMEM125 TMEM135 TMEM141 TMEM184A TMEM216 TMEM229A TMEM256 TMEM35A TMEM37 TMEM59L TMEM82 TMEM88 TMEM92 TMEM98 TMLHE TMPRSS2 TMPRSS6 TMT1B TMTC1 TNFRSF10B TNFRSF11A TNFSF11 TNFSF4 TNIK TNK1 TNNC1 TNNI1 TOX3 TP53I3 TPBG TRDN TRIM10 TRIM15 TRPA1 TRPC4 TRPM5 TRPV6 TSKU TSPAN11 TSPAN12 TTN TUBB2A TYMS UCP1 UGDH UGT3A1 UHRF1 UNC13C UNC5B UNC93A UPB1 UPK2 UPK3A USB1 USH2A USP2 USP27X VANGL1 VAT1L VCAN VEGFA VEPH1 VEZT VIL1 VIPR1 VLDLR VSTM2L VTCN1 VTN VWCE WDR86 WEE2 WFDC2 WFIKKN1 WLS WNT11 WNT16 WNT5A XPNPEP1 XPNPEP2 YAP1 ZBTB12 ZC3H12B ZC4H2 ZCCHC12 ZCCHC3 ZDHHC2 ZFPM1 ZIC2 ZIC3 ZIC5 ZKSCAN7 ZNF219 ZNF445 ZNF620 ZNF629 ZNF740 ZNF768 ZNF792

Column: NIHMS977848-supplement-6.xlsx-YolkSac_to_OtherNoMixed-Unnamed_473; NIHMS977848-supplement-6.xlsx-YolkSac_to_OtherNoMixed-Unnamed_805
Caption: we defined a ranked series of miRNAs that distinguish seminoma, EC, and other NSGCTs (**Table S5**)
Genes (924): AARD ABCA3 ABCA9 ABCB1 ABCB5 ABCD2 ACAP1 ACE ACER2 ACKR1 ACOT12 ACOXL ACSL4 ACSL6 ACTG2 ADAM23 ADAMTS17 ADAMTSL3 ADCY1 ADD2 ADRA2C ADTRP AFAP1L1 AGAP2 AK5 AKAP12 ALKAL2 ALOX12 ALPG ALPL ALPP AMPD1 ANAPC4 ANKRD2 ANKRD22 ANKRD24 ANKRD29 ANKRD34B ANKRD35 ANKRD37 ANKRD55 AOC2 AOC3 AP3M2 APOL3 APOL6 AQP6 AQR ARAP2 ARFGEF1 ARHGAP15 ARHGAP9 ARHGEF10 ARID5A ARID5B ARRDC2 ASB2 ASIC3 ASPA ASPHD2 ATG5 ATOSB ATP1A3 ATP2A3 ATP4A ATP6V0A4 ATP6V1B1 ATP8A1 ATP8B3 B4GALNT1 BAG2 BAG3 BAHD1 BATF3 BEND3 BEND4 BEND6 BFSP2 BIN2 BLK BLOC1S3 BNC1 BNC2 BST1 BTBD18 BTLA BUD23 C10orf67 C15orf61 C16orf54 C17orf67 C5orf58 C9orf43 CA13 CABP7 CABYR CACNA1B CACNB3 CALHM6 CAMK4 CAMP CATSPERG CATSPERT CBFA2T2 CC2D2B CCDC110 CCDC112 CCDC117 CCDC144A CCDC171 CCDC62 CCDC69 CCL19 CCL21 CCL24 CCL5 CCPG1 CCR2 CCR5 CD19 CD2 CD226 CD247 CD27 CD300LF CD37 CD38 CD3D CD3E CD40LG CD47 CD48 CD5 CD52 CD53 CD6 CD69 CD72 CD79A CD83 CD8A CD96 CDC42EP4 CDC42SE2 CDK2AP1 CDX1 CELA1 CEP152 CEP85L CFAP251 CFAP58 CFAP96 CHI3L2 CHODL CHRNA3 CHRNA5 CHRNB4 CHST2 CKMT1A CKMT1B CLEC12A CLEC9A CNGA1 CNR2 CNTNAP3 COL17A1 COL6A6 CORO1A COX6B2 COX8C CPEB1 CPEB3 CPNE9 CPXM2 CR2 CRHR1 CRTAM CSMD1 CST7 CTLA4 CTSW CXCL9 CXCR3 CXCR5 CXCR6 CYP2F1 CYP2S1 CYP4F22 CYTIP DAPP1 DAZL DCAF12L1 DCAF4L1 DCAF4L2 DCANP1 DDIT4L DDX3Y DDX4 DDX43 DENND2D DENND3 DENND4A DGKD DGKH DKKL1 DLK2 DMRT1 DNAH10 DNAH8 DNAJA4 DNAJC25 DNAJC5B DNASE1L3 DND1 DOC2A DOCK11 DOK3 DPEP2 DPF1 DPPA5 DTHD1 EEIG2 EFEMP1 EGR2 EID3 ELAVL2 ELL ELOVL3 ELOVL4 EMB EML6 EPHA10 ERICH5 ESR2 ESX1 ETV7 EVI2B EXD1 FAIM2 FAM124B FAM162B FAM222B FAM43B FAM53A FASLG FBLN5 FBXL16 FBXO15 FBXO32 FBXO36 FBXO43 FCER2 FCHO1 FCMR FCRL1 FCRL2 FCRL3 FCRL6 FCRLA FDFT1 FGD3 FGD4 FGL2 FILIP1 FKBP11 FKBP6 FMN1 FMO2 FMO3 FOXE3 FOXR1 FRAT1 FRMD5 FRMD6 FRMPD1 FTHL17 FUCA1 FYB1 GAB3 GABRQ GALNT6 GARIN1A GARIN1B GBA3 GBP2 GBP5 GCA GCAT GCOM1 GDPD4 GFI1 GFOD1 GIMAP2 GIMAP7 GIP GJA10 GJA3 GK GKAP1 GMPR GNA14 GNAL GNAO1 GPAT4 GPNMB GPR12 GPR153 GPR171 GPR174 GPR18 GPR45 GPR68 GPR82 GRIN3A GRM2 GTSF1 GTSF1L GYS2 GZMA GZMB GZMH GZMK GZMM H1-2 H2AC16 H2AC6 H2BC11 H2BC12 H2BC18 H3C4 H4C8 HCAR2 HCAR3 HCN2 HCN4 HCST HDAC9 HDGFL1 HECA HENMT1 HERC5 HES2 HLA-DOB HLA-F HLA-G HLF HOMER2 HORMAD1 HRK HS3ST4 HSF5 HTR6 HUS1 HYKK ICOS IFI16 IFI27 IFIH1 IFNG IFT172 IKZF1 IKZF3 IL10RA IL12B IL12RB1 IL16 IL18RAP IL19 IL21R IL2RB IL33 IL6R INA INSIG1 INTS8 IPCEF1 IQCF1 IQUB IRF4 IRX4 IRX6 ITGA2B ITGAD ITGAL ITGAX ITGB7 ITK JAG2 JCHAIN KANK3 KASH5 KCNA2 KCNA3 KCNJ12 KCNK13 KCNK6 KCNS1 KDM7A KHDC1L KHDC3L KIAA0513 KIF17 KIF25 KIF5A KIR2DL4 KLF4 KLF9 KLHDC7B KLHL10 KLHL18 KLHL35 KLK13 KLK2 KLK5 KLK8 KLRB1 KLRG2 KLRK1 KMT2C KRT36 KSR2 L3MBTL2 LACTB LANCL2 LARP1B LAX1 LDHC LDLRAP1 LHX6 LILRB1 LIM2 LMBR1L LMO2 LOC728743 LPIN1 LPO LSP1 LTA LURAP1 LUZP4 LY75 LY9 LYSMD2 LYST LZTS1 M1AP MAG MAGEB1 MAGEB2 MAGEC3 MAN1C1 MAP1A MAP3K5 MAP4K1 MAPK11 MAST2 MBOAT1 MBP MCMDC2 MCOLN2 MEI1 MEIOB MFSD2A MGAM MGAT5B MICB MINDY2 MKRN1 MLNR MLXIP MMP24 MMP25 MNMIP1 MOB1B MPEG1 MPO MPP3 MROH8 MS4A1 MSC MTCL1 MTFR1 MTMR3 MTMR9 MTUS2 MUC21 MVP MX1 MYB MYBL1 MYH15 MYO16 MYO1G MYO5A NAA11 NABP1 NACAD NALCN NANOG NANOS3 NBAS NCAN NCKAP1L NCR3 NDUFAB1 NEFH NEIL2 NEK5 NETO2 NEURL1 NFE2 NFKB2 NGEF NIBAN3 NKG7 NKX6-3 NLRC3 NLRC5 NLRP14 NLRP6 NLRP9 NPAS1 NPBWR1 NPTX2 NR4A3 NRG3 NRIP3 NRXN2 NSG1 NSMAF NTRK3 NUDT11 NUTM1 NUTM2F OAS1 OAZ3 OOEP OPRK1 OR2B6 OR7E24 OSBPL3 OSMR OTOA OTUD4 OTUD6A OTUD7A OXT P2RX2 P2RX5 P2RY10 PADI2 PAGE2B PALM3 PARP12 PARP15 PARP8 PATL2 PAX4 PAX5 PBX4 PCED1B PCLO PCSK1N PCYOX1L PDCD1 PDCL2 PDE4A PDP1 PDPN PGR PHF7 PHLDA3 PHTF2 PIAS3 PIK3CD PIK3CG PIK3IP1 PIM2 PIP4K2A PIWIL1 PIWIL2 PIWIL4 PKD1L2 PLA2G2D PLA2G4F PLA2G5 PLAC8 PLBD1 PLCD4 PLD4 PLD6 PLEKHA2 PLEKHG4 PLK5 PLP1 PLPPR2 PNKD PNLDC1 PNMT POLR3G POPDC3 POU2F2 POU5F1 POU5F1B POU6F1 PPARD PPARGC1B PPM1E PPP1R14C PPP1R16B PPP1R3B PPP2R5B PPP3CC PPP4R4 PRAME PRDM13 PRELP PRF1 PRKACG PRKCB PRKCG PRR19 PRR23A PRSS12 PRSS21 PRSS41 PRSS53 PRUNE2 PSORS1C1 PSORS1C2 PTCRA PTPN12 PTPN22 PTPN3 PTPN7 PTPRC PTPRCAP PXDNL PYCARD PYGB PYHIN1 PYY RAB20 RAB29 RAB36 RAB3GAP1 RAB6B RAB6C RABAC1 RAD51AP2 RAPH1 RASAL3 RASD1 RASGEF1A RASGRP2 RASGRP4 RASL10A RASSF5 RB1CC1 RBBP9 RBM46 RBMXL2 RBPJ RBPMS REC114 REDIC1 REM1 RET RFPL1 RGS10 RGS20 RHEBL1 RHEX RIMS4 RMND1 RNASE10 RNASET2 RNF113B RNF17 RNF39 RORC RP1 RPGRIP1 RPL10L RPL3L RPP25 RPRM RPS6KA5 RRAD RRP12 RSPH10B2 RTBDN RTP3 RUBCN RUNDC3B RUNX3 RYR1 RYR2 S1PR4 SACS SAMHD1 SASH3 SCIMP SCML4 SCN3A SCPEP1 SDR16C5 SEC63 SELL SELP SEMA4A SFR1 SGK3 SH2B2 SH2D1A SH2D5 SH3BP1 SH3GL2 SHD SHE SHFL SIAH1 SIAH3 SIDT1 SIGLEC8 SIRPB1 SIRPG SIT1 SIX4 SKAP2 SLAMF1 SLAMF6 SLAMF7 SLC12A3 SLC12A6 SLC16A10 SLC17A7 SLC23A2 SLC24A4 SLC25A12 SLC25A16 SLC25A35 SLC26A3 SLC28A3 SLC35G3 SLC43A1 SLC4A11 SLC4A8 SLC5A7 SLC66A3 SLC6A11 SLC7A4 SLCO4C1 SLFN12L SMARCA2 SMIM29 SNAPC1 SNCB SNORC SNPH SNX16 SNX20 SNX31 SOCS4 SOWAHD SOX15 SOX30 SPATA22 SPATA31D1 SPATA31E1 SPDYC SPEN SPESP1 SPIC SPINK2 SPMIP9 SPN SPOCK2 SPTBN4 SPZ1 SRGAP1 SRM SSX2 ST6GALNAC1 ST8SIA5 ST8SIA6 STAC2 STAC3 STARD8 STEAP4 STOM STX11 SUGCT SULT4A1 SUN3 SUSD2 SWSAP1 SYBU SYCP2L SYCP3 SYN2 SYN3 SYNGR3 SYT14 SYT2 SYT3 SYTL3 SYTL4 TAF4B TAP2 TARP TBC1D10C TBC1D14 TBPL2 TBX21 TC2N TCAP TCERG1L TCL1A TCL1B TCP11 TDRD1 TDRD10 TDRD12 TDRD6 TDRKH TENM1 TENT5B TENT5C TERB1 TESPA1 TEX11 TEX14 TEX2 TFAP2C TFCP2L1 TFDP3 THEMIS TIGIT TINCR TLL2 TMC1 TMC8 TMCC2 TMEM131L TMEM145 TMX4 TNFRSF25 TNK2 TNNI3K TOX TOX2 TPTE2 TRAF3IP3 TRAM2 TRANK1 TRAT1 TRIM22 TRIM58 TRIM6 TRPC5 TRPM6 TSACC TSBP1 TSHR TSKS TSPY2 TSPYL6 TTC24 TUBA3D UACA UBASH3A UBR1 UBXN8 UNC45B USP6 UTF1 UTS2B VAV1 VCPIP1 VCY VENTX WAS WDR47 WDR62 WDR87 WIPF3 WRN XKR9 ZAN ZBP1 ZBTB18 ZBTB21 ZBTB32 ZCCHC2 ZCWPW1 ZFP3 ZHX3 ZNF10 ZNF208 ZNF273 ZNF296 ZNF335 ZNF438 ZNF451 ZNF483 ZNF486 ZNF490 ZNF492 ZNF534 ZNF560 ZNF566 ZNF571 ZNF575 ZNF578 ZNF654 ZNF676 ZNF705A ZNF716 ZNF766 ZNF770 ZNF831 ZNF875 ZNF99
